Paper: PMC13564335
Gene lists read by software from the paper's tables and supplementary files (Rummagene). Names were converted to human gene symbols, whatever the organism studied; row order is not kept.

Column: v1.xml-Table_5-Gene
Genes (14): AAMP, ARPC2, AUTS2, CATIP, CTDSP1, CXCR2, GPBAR1, PLEKHB2, PNKD, RUFY4, SLC11A1, TMBIM1, TNS1, VIL1

Column: v1.xml-Table_6-Gene
Genes (10): BMP7, DISC1, EGLN1, LDB2, PROM1, RAE1, RBM38, SLC35F3, TAPT1, TSNAX

Column: v1.xml-Table_7-Gene
Genes (15): ADGRL3, CDC42SE2, DBNDD1, DEF8, FANCA, HINT1, LYRM7, MC1R, PRDM7, SPIRE2, ST6GALNAC3, TCF25, TUBB3, VPS9D1, ZNF276
